Gene lists read by software from the paper's tables and supplementary files (Rummagene). Names were converted to human gene symbols, whatever the organism studied; row order is not kept.

Genes (695): AARD, AASS, ABCA1, ABCA13, ABCG2, ABHD11, ABTB2, ACKR3, ACTG2, ADAM20, ADAMTSL2, ADGRE1, ADGRG1, ADI1, ADM, ADM2, ADORA2A, ADRB2, ADTRP, AEBP1, AGER, AHNAK2, AK4, AK7, AKAP3, AKR1B10, ALDH1A1, ALDH3A1, ALDH8A1, ALDOA, ALDOC, ALPK1, ALS2CL, AMDHD2, AMN1, AMT, ANGPTL4, ANKFN1, ANKRD22, ANKRD37, ANXA3, APH1B, APOL1, APP, ARC, ARFGEF3, ARHGAP28, ARHGAP29, ARHGEF16, ARHGEF39, ARHGEF9, ARID3B, ARLN, ARPP21, ASNS, ASS1, ASXL3, ATF7IP, ATG14, ATG9B, ATP1B2, ATP4A, ATP6V0A4, ATP6V1E2, ATP8A1, ATPSCKMT, B3GNT4, B9D2, BACE2, BAIAP2, BARHL2, BBC3, BCAT1, BCDIN3D, BCHE, BEND6, BHLHE40, BIVM, BLNK, BMP10, BMP8A, BNIP3, BNIP3L, BRPF3, BRSK2, C14orf39, C1orf216, C2orf68, C3AR1, C4BPB, C6orf89, CA12, CA13, CA9, CABCOCO1, CASS4, CBR4, CBS, CCBE1, CCDC107, CCDC141, CCDC71L, CCM2L, CCNB3, CCR2, CCR8, CD1B, CD4, CD40LG, CD68, CD69, CDC16, CDH24, CDHR1, CDKN1A, CEACAM1, CEACAM21, CENPE, CEP41, CERKL, CFAP263, CFAP96, CHAC1, CHFR, CIART, CLEC12A, CLK1, CLK3, CLK4, CLU, CLYBL, CNNM1, CNNM2, COBL, COL1A1, COL9A2, COL9A3, COLEC11, CORO1A, CPA4, CPA5, CPEB1, CREB5, CREBRF, CRIP2, CRISPLD2, CSKMT, CSMD1, CST7, CTSG, CTTN, CXorf65, CYP24A1, CYP2R1, CYP4V2, DAAM2, DACT3, DAGLA, DCC, DCLK3, DDIT4, DDX17, DEGS2, DHRS3, DLL1, DLX2, DMPK, DNAH6, DNAJB2, DNAJB9, DNASE2B, DNTT, DPCD, DPEP1, DPY19L3, DRAXIN, DUSP1, DUSP10, DUSP16, DUSP5, DUSP6, DUSP8, DUSP9, DZIP3, EBF3, ECM1, EDAR, EEF2KMT, EFNA3, EFNA4, EGLN1, EGR1, EGR2, EGR3, EGR4, ELAC1, ELL2, ELOVL6, EMP1, EMP3, ENO1, ENO2, ENOSF1, EPC1, EPHA2, EPHX2, ERP27, ETFBKMT, ETV5, EVI2B, F2RL2, FAM107B, FAM162A, FANCF, FBLIM1, FBLN5, FBXO6, FCGR2A, FGD4, FGD5, FGFBP2, FGFR3, FLRT1, FOS, FOSB, FOSL2, FRRS1, FRY, FSCN1, FUT1, GAD1, GADD45B, GADD45G, GBE1, GBP2, GBP5, GCHFR, GCSAM, GDAP1L1, GDF9, GGACT, GIMAP1, GK, GNA15, GPA33, GPI, GPLD1, GPR132, GPR146, GPR3, GPR68, GPT2, GREB1, GTF2H3, GTF2IRD1, GUCY1B1, GZMA, GZMM, H1-0, H1-10, H1-2, H1-3, H1-4, H1-5, H1-6, H2AC11, H2AC12, H2AC13, H2AC14, H2AC15, H2AC16, H2AC17, H2AC20, H2AC21, H2AC25, H2AC4, H2AC6, H2AC7, H2AC8, H2BC11, H2BC12, H2BC13, H2BC14, H2BC15, H2BC17, H2BC18, H2BC21, H2BC26, H2BC5, H3C1, H3C10, H3C11, H3C12, H3C13, H3C2, H3C4, H3C7, H3C8, H4C1, H4C11, H4C12, H4C13, H4C2, H4C3, H4C4, H4C5, H4C6, H4C8, H4C9, HBP1, HES1, HK1, HK2, HKDC1, HLA-DQB1, HLA-DRB1, HMMR, HNRNPH3, HOMEZ, HOXD13, HPCAL4, HSD17B8, HSPA1B, HSPA5, HSPA8, HTR2B, IBA57, ICA1, ICAM2, ICOS, ID1, ID2, IDNK, IER5L, IFNLR1, IGFBP2, IGFBP4, IGSF9B, IL11RA, IL23A, IL2RA, IL2RB, IL31RA, IL4I1, INHBE, IQCN, IRAG2, ISG20, ITGB7, ITIH3, IVNS1ABP, IZUMO4, JAG1, JAM3, JDP2, JMJD6, JUN, JUNB, JUND, KCNJ14, KCNN2, KCNN3, KDM3A, KDM4B, KIAA1671, KIF21B, KLF15, KLF4, KLHDC1, KLRG1, KNSTRN, KRABD2, KRT7, KRT8, L1CAM, LACTB2, LAMA2, LASP1NB, LDHA, LDLR, LGALSL, LGMN, LHFPL6, LIAT1, LIMCH1, LIME1, LMO1, LPAR4, LPAR6, LRP2, LRRC56, LSAMP, LSP1, LYRM2, LYRM7, MAFA, MAFB, MAFF, MAGEH1, MAML3, MANBA, MAP3K13, MAP3K8, MAP7D3, MBTPS2, MECR, MFAP4, MICA, MICAL2, MIF, MINAR1, MMP8, MPP7, MSTO1, MT1E, MT1F, MT2A, MTFMT, MTFP1, MX2, MYCBPAP, MYL4, MYLIP, MYO5B, MYO7B, MYOM1, NAGLU, NAP1L3, NAP1L5, NCF2, NDRG1, NDST3, NEIL1, NEK3, NES, NEU4, NEURL1B, NFKBIB, NIT1, NKX3-2, NLRP11, NPPC, NR1D1, NR4A1, NR4A3, NRARP, NRBP2, NSMF, NUDT6, OR3A2, OSGIN1, OXLD1, P2RX7, P2RY10, P4HA1, PAPLN, PAQR8, PCK2, PDCD1, PDK1, PER3, PFKFB3, PFKFB4, PGAM1, PGGHG, PGK1, PI16, PIF1, PIK3IP1, PIK3R6, PKM, PLAU, PLEKHF1, PLK1, PLK3, PLOD1, PLPP6, PLXNB3, PNCK, PNRC1, POFUT2, POFUT4, POLG, POU3F1, PPFIA4, PPP1R15A, PPP1R1C, PPP3CB, PRDM10, PROSER2, PRR5L, PSAT1, PSKH1, PSPH, PTPN3, PVRIG, PYCR3, PYHIN1, PYROXD1, RAB11FIP5, RAB20, RAB30, RAB37, RAB44, RABEP2, RABL2B, RAG1, RAG2, RASD1, RASSF1, RBP5, RCSD1, RELL2, RELN, RGS18, RGS6, RHBDL3, RHOB, RIMKLB, RIMS2, RIMS3, RIPK4, RLF, RND1, RNF19B, RNF43, ROGDI, RORA, RORB, RPL39L, RSRP1, RTN1, RTN4IP1, RUNX2, RWDD2B, RXRA, S100A10, SACK1G, SAMTOR, SCG2, SCN4A, SDK2, SELP, SEPTIN4, SERPINB8, SERPINB9, SERPINE1, SERTAD1, SESN2, SEZ6L2, SFT2D3, SGK1, SIAE, SIGLEC6, SIX4, SLAMF7, SLC16A3, SLC18B1, SLC26A2, SLC29A4, SLC2A1, SLC2A3, SLC30A1, SLC30A8, SLC33A2, SLC35B3, SLC35D4, SLC38A3, SLC6A8, SLC6A9, SLC7A11, SLCO3A1, SMARCA1, SMPD1, SNAI1, SOCS1, SOX11, SP5, SPA17, SPOCK1, SPON1, SPRY1, SPRY4, SPSB2, SRR, ST3GAL1, STARD5, STC1, STEAP1, STX1A, STYK1, SULT1A1, SWAP70, SYT11, SYTL1, SYTL3, TACC2, TAF7, TAS2R43, TAS2R46, TASOR, TATDN3, TCAF2, TEAD4, TFRC, TGFBR3, THBS3, THEMIS, TINCR, TLCD4, TLR7, TM6SF1, TMCC3, TMCO6, TMEM129, TMEM150B, TMEM151B, TMEM154, TMEM169, TMEM217, TMIE, TMPRSS3, TMSB10, TNFAIP3, TNFRSF10D, TNFRSF19, TNFRSF1B, TNFSF9, TNS3, TPI1, TRAF3IP2, TRARG1, TRIB1, TRIB3, TRIM24, TRIM44, TRIM59, TRPM5, TSHR, TSHZ3, TSPAN9, TSPOAP1, TTC23, TUBA4A, TUBAL3, TUBB3, TUBE1, TUG1, UBLCP1, UCP1, UCP2, UROD, USP40, USP51, VASN, VEGFA, VGF, VKORC1, VMAC, VPS37C, WASF1, WDR31, WDR5B, WFIKKN1, WNT10A, WNT2B, WSB1, WTIP, XAF1, XKR5, XKR8, YY2, ZBTB10, ZC3H12D, ZFP3, ZFP36, ZFP36L2, ZIC2, ZMAT1, ZMYND10, ZNF160, ZNF280D, ZNF292, ZNF347, ZNF546, ZNF550, ZNF559, ZNF562, ZNF586, ZNF594, ZNF654, ZNF726, ZNF821, ZSCAN25, ZSCAN30
Column: ppat.1007071.s010.xls-Drug-Gene
Caption: genes, only 413 (51%) were up-regulated and 398 (49%) were down-regulated (S3A Fig and **S1 File**)  RNA-Seq analysis of JIB-04.(XLS)  Click here for additional data file

Paper: PMC5988312
